Gene lists read by software from the paper's tables and supplementary files (Rummagene). Names were converted to human gene symbols, whatever the organism studied; row order is not kept.

Genes (6): PLEKHS1, FGFR3, NECTIN4, CCNE1, CDKN2A, TERT
Column: ijms-23-13206.nxml--Gene
Caption: Genes with a substantial amount of research in association with BC are presented in **Table 2**  The most promising DNA markersFGFR3PVRL4CCNE1CDKN2ATERTPLEKHS1

Paper: PMC9653602
